Source: Rummagene, which extracts columns of genes from supplementary tables. Genes are given as human symbols even where the study used another organism, and not in the table's order.

Genes (13): A4GALT BCAM AQP1 KEL FUT1 XG ICAM4 SLC4A1 ART4 SLC14A1 ACHE ERMAP ABO
Column: Supplementary_material-Suppl.1-s1.docx-0-Blood_group_system

Genes (26): RHD KEL TMEM50A FUT3 ICAM4 FUT2 C4A RHCE ERMAP ART4 SLC14A1 C4B SLC35C1 SLC4A1 GYPB GYPA AQP1 ACKR1 XG CD99 BCAM FUT1 ACHE ABO GYPE A4GALT
Column: Supplementary_material-Suppl.1-s1.docx-0-Genes_Name

Genes (13): RHAG XK SGCG BSG SLC29A1 B3GALNT1 SLC44A2 SEMA7A CD55 CD59 CR1 CD151 AQP3
Column: Supplementary_material-Suppl.1-s1.docx-0-Blood_group_system_1

Genes (24): SLC29A1 EMP3 KLF1 CD59 ABCG2 CD44 CD151 SLC44A2 XK CD55 GBGT1 CR1 ABCB6 ABCC4 PRNP RHAG B4GALNT2 SEMA7A GYPC BSG AQP3 GCNT2 B3GALNT1 SMIM1
Column: Supplementary_material-Suppl.1-s1.docx-0-Genes_Name_1

Paper: PMC12685358
